Paper: PMC5517520 (part 14 of 64)
Source: Rummagene, which extracts columns of genes from supplementary tables. Genes are given as human symbols even where the study used another organism, and not in the table's order.

Column: 41598_2017_5960_MOESM5_ESM.xlsx-Supplementary_Table_5-Unnamed_59
Caption: (PKSP) search to identify novel putative substrates of these kinases. The resulting search produced 1234**5**  Supplementary Table 5
Genes (396): INPP5J, MEX3D, ILF3, RMI1, DPH1, MTSS2, ZMIZ2, IRAK1, FBLN5, ZNF804A, RGPD4, SGTB, ENDOV, TOX4, TRAK1, AGGF1, HUWE1, TNNI3K, ADAMTS14, MYBL2, PALLD, CHAC1, FOXB1, ARHGEF6, AKAP11, BCAS3, RBMXL3, SPAG9, MLIP, TET2, SLC23A2, TANC1, BLNK, RGL2, SORBS2, TRIP10, POLG, RGL3, GABBR1, ADGRF3, ZFP36, ZAN, XIRP2, CHD1, ESAM, FAM149B1, E2F1, AMMECR1L, SIPA1L1, KMT2D, TRIM16, RGPD2, CSPG5, XPO6, CDC42BPB, STON1-GTF2A1L, ARHGEF5, SHANK3, NID1, PLEKHG6, KLF16, PEX26, EML3, ASAP2, ELK3, RGPD1, SLAIN2, ROBO3, MYO16, UTF1, PRKCSH, SUPT5H, C2CD5, PDCD6IP, REXO1, MUC2, KLF13, PXN, STRN4, BIRC3, FAT1, SRRM2, ZNF704, PRR36, HCN4, CEP89, NVL, SLCO5A1, MCTP1, TGIF1, GATA4, PRRC1, RCSD1, COBL, ZNF335, KIF21A, NUMB, TCF23, MBD6, SSTR1, ATP2B3, PTPRA, LOC101059915, MGAM2, ADM2, CC2D1A, AGAP2, LYPD3, BSN, AGRN, KDM6B, PRMT3, C4orf46, CNOT3, DLG4, AGAP3, PDZD4, PER3, TJAP1, CUBN, ARPC4-TTLL3, INPP1, PTPN4, PDK2, GAS2L2, FGF13, RAB11FIP5, KMT2B, SLC4A7, MIDN, IP6K1, NUP43, NEURL1, GRAMD2B, ZNF185, RFLNA, CBLL1, INPPL1, CCSER1, RBPMS, GREB1L, AFF1, CANT1, DRD4, EYA1, RAB40B, CD55, KANK4, ERVFC1, LSR, PRSS41, SMAD3, MAP7D1, CENPA, RANBP9, GALNT3, SETD2, SRRM3, PHC3, MAMSTR, GRM1, MAP3K10, CPEB4, POGZ, ABCA2, FOXF2, PTPRT, ANKHD1, MAX, ZC3H18, FPGT-TNNI3K, PRR12, PRKD2, SHANK1, POLR2A, MPRIP, UBE2J1, MAGEA8, RBBP6, ANKLE1, DUSP8, ZRANB2, RBMS3, SSH2, KSR1, ZMYND15, HDAC5, ACD, ZNF467, TANC2, EIF4G1, HOXB3, FAM168A, MYCBP2, CABIN1, MLLT10, RTTN, CTNND1, DACT1, AKT1S1, ANKLE2, ATN1, ATF5, DGKK, RAB40C, SORBS1, TNK2, JPH2, GAB1, A2ML1, NCOR1, GRID2IP, APC, KSR2, SRRM4, SH3PXD2B, HECTD4, EPHB3, ACRBP, FAM117A, RAB11FIP1, ZC3H4, PRDM2, GRID2, SCAF8, STOX2, EPM2A, TTLL3, NRG3, BRPF3, PRRT4, SLC4A11, DAB1, SMTN, SIAH2, ARHGAP35, MRPL21, BMPR2, HMCN2, SPATA31C1, SMAD5, NHSL3, EXD3, MYO15B, POM121, ARHGEF12, SPI1, ANO8, SALL1, RARA, DCLK1, TRIM24, YLPM1, PPP2R5B, ATP2B1, SORCS3, PRR35, PLEKHN1, MUC16, GRB7, ARID1A, SLC23A1, NEDD4L, RGPD8, MYOCD, IRAG1, BAHCC1, ZFP36L2, MICAL3, AFDN, CCDC102A, DHX38, HIVEP1, PDE3B, KLC4, PHF1, PER1, SPRED3, STON1, BCL3, UBQLN1, LEF1, DUSP10, CDC42EP1, ZFHX2, RGPD5, KMT2A, KCNC2, TMEM245, FSAF1, CBFA2T2, CRIP3, DOP1B, SOS2, GMEB2, PPP2R5D, KMT2C, PIK3R2, SSC5D, NKX2-4, FYCO1, APOB, TBL1XR1, INSM2, RANBP10, IRX4, POU6F2, DNAJB12, DCAF10, PAF1, FASTKD4, DTX4, DYRK1A, TAF1, KCNH6, CREBBP, UBAP2L, CACNA1I, PDLIM7, ZBTB44, ATXN2, ASIC3, GAS2L3, RPS6KA4, SEZ6L2, UNCX, MAP1B, SMR3A, CCDC74B, MAP4K4, CCDC74A, TTBK1, POU2F1, ACR, ABL2, NOSTRIN, TYRO3, RIMBP3C, CIC, PODXL, RANBP2, HTR3E, ZNF48, ATRIP, ARHGAP17, NAV2, CD300C, GLI2, SORCS2, SMTNL2, RGPD3, NGLY1, PPP1R37, ARHGEF15, ARID1B, PTPRC, COL15A1, CASKIN1, KLK2, CD68, YEATS2, RIMBP3, FMN2, DBP, EVI5, DIDO1, MAST2, ERBB4, USF3, ZNF462, DENND2A, SCAF1, ATG13, WIPF3, DHCR7, VSTM2L, SMPD4, TEKTIP1, MAP4, CAMTA2, GPATCH8, RIMBP3B, NFKBIZ, TIGD5, CACNA1E, IFRD2, MTNR1B, PDS5B, SCML1, ZMYM3, TMEM132E, POM121L2, IRF2BPL, GABARAPL1, C2CD2L, GORASP1

Column: 41598_2017_5960_MOESM5_ESM.xlsx-Supplementary_Table_5-Unnamed_60
Caption: (PKSP) search to identify novel putative substrates of these kinases. The resulting search produced 1234**5**  Supplementary Table 5
Genes (6): HTRA3, TMEM165, CDKL5, LRRC4C, B3GAT1, BRD9

Column: 41598_2017_5960_MOESM5_ESM.xlsx-Supplementary_Table_5-Unnamed_62
Caption: (PKSP) search to identify novel putative substrates of these kinases. The resulting search produced 1234**5**  Supplementary Table 5
Genes (678): RABGAP1L, CLK3, USP31, EIF4E1B, B9D1, VPS13A, PTGDR2, MYO9A, GGA2, RBM34, UBAP1L, NADK, SYCP2, SRSF11, POLQ, RAD52, OBSCN, PTGDR, ADGRD1, GRAMD2B, PCNT, TMEM121, CCDC166, NT5C1B, TEX15, SOX1, FBXW7, SMCR8, MRPL10, SLX4IP, DCBLD1, FEZ1, AGAP3, TTC12, CIC, CDS1, IL16, SYTL4, DNAJC2, ERMAP, PTF1A, ZBTB40, INSYN2B, USP9X, DGKK, SETBP1, STK39, SSH3, CLK2, BAZ1B, CABIN1, MAGEB3, ARL6IP4, FBRSL1, DNAH9, PTH1R, TOM1L2, SPATA31G1, LY6G6D, C10orf90, ZNF440, HUWE1, SYT6, ZNF74, CECR2, ANKRD62, RSPH10B, ZC3HAV1, SRCIN1, SLC6A17, ZNF75A, PSD3, PCNX4, SEZ6, FRY, ITGA6, FHAD1, IER2, ATP5F1C, VARS2, HINT1, ARX, DLG5, CEP350, CACNG7, COL6A6, ACSBG2, PDS5A, NKAPL, VAPB, NPAS3, ZZEF1, MMP25, OVCH1, ITGB1BP2, HES6, HECTD4, RBM15B, PCSK1, TRIO, ETV3L, EDRF1, SLX4, PRPF40B, OXSR1, SYK, CNTLN, ADGRG1, DHPS, SLBP, ENTPD8, FSHR, MYO1D, GEMIN5, PI4KB, SPATS1, MORC4, AFG2A, FILIP1, JADE1, HAAO, SECISBP2L, GALNT2, EPN3, CEP295, CKAP5, UTY, GREB1L, SLF2, B3GLCT, MAP3K8, AGAP9, ACSS2, CSTF3, EPHA5, TRMT2A, SGIP1, SLC66A3, TMC2, USP24, ATPAF2, ARRDC4, TASOR, ASB18, FBXO3, ZNF69, NLRP12, GIGYF2, CLIP1, AAAS, TBC1D9, SLC9A5, ADPRHL1, SLC30A9, WDR43, LDB1, AFAP1L1, PACS2, SCN7A, IWS1, RYBP, CRB1, USF3, IRAK2, FAM53C, HBG1, RLN1, COIL, SPTA1, PEG3, CEP95, HIRIP3, CTU2, IKBKE, FCRL3, LONP1, SFT2D1, CDH20, SASH3, RHBDL1, USP29, PPARGC1B, OTOG, LSMEM1, KIF26B, PMPCA, IBTK, LGR6, IRS2, BOD1L1, ZFTRAF1, ZSWIM9, CENPI, SRRM2, SAMD14, ZFP37, PNISR, SAMD11, BAHCC1, LRRC53, ZC3H18, RAB44, CAMK2G, HS6ST2, TMEM183A, PRICKLE3, TMC3, FAM133B, HDGFL2, NCKAP5L, NKTR, HEPHL1, NFX1, LRRK1, SH3PXD2B, MNMIP1, NUDT16, REXO1, FRMPD3, EPHX3, SCEL, RYR1, LAMB2, RNFT2, STAB2, DELE1, GRIN2B, TBX15, GLIS3, CHDH, THRAP3, SCAF11, JPH4, RREB1, HBG2, SPTBN1, TTLL11, MACROD1, ZMYM4, ACOD1, ARHGEF4, TTK, KRT12, ZNF717, TMEM18, KIF16B, MAP3K2, HMCN2, TK2, UBL7, MPRIP, LRTM3, EPS8L1, MED16, DMXL1, FYB1, SRRM1, FAM227A, MACF1, MGA, IQGAP3, TG, PRAM1, SUGP2, EXO1, RBM17, NCAN, PLCH2, PMFBP1, IRAK1, DHX30, RPN1, CCNL1, ARPP21, ANAPC7, ELAPOR2, GABARAP, NDST4, SEM1, SPATA31D1, RASAL2, AKAP5, KCNN2, DHX37, VPS72, DGKZ, EML3, WRNIP1, ZNF532, TCOF1, AGAP5, CCDC33, INSM2, C2CD4B, DVL1, KIF3B, ZNF442, MAP4K2, SREK1, ZNF280C, MECOM, PHF21B, MED4, CNOT1, SH3BP5, KIDINS220, TOP2B, AHCTF1, YEATS4, PLEKHA4, MYO1G, MED12L, CCDC88C, ZNF703, NELFE, SACS, MYH9, TMEM120B, R3HDM1, ABCA13, AP3B2, LUM, AKAP9, CATSPERB, STK31, PGCKA1, CYP4F8, ATRX, NEK10, MIPOL1, SRMS, PLEC, FEZ2, UBE2O, GSR, AUTS2, SRRM4, HELZ, MAP4K3, INCENP, SPEG, ATN1, UBR4, PRKD2, TCEAL1, TCAIM, EIF3A, IARS2, ZCCHC14, FRYL, DDX23, GRID1, EIF5, SMG7, TOMM22, ZFP3, RAB40A, SETX, BIN2, USP6, ZNF251, MYO15A, DPAGT1, STXBP5L, EPC1, RBL1, KMT2A, HMMR, BRWD3, CACNG5, ZNF106, JAG1, ZNF644, MAP7, PPM1F, SNURF, PNMA3, RIMS3, LOX, ARHGAP32, TMEM40, COG5, BSPRY, ADGRG3, RSPH10B2, AFAP1, DYNC2I1, MAGEB6B, GRM2, RPS6KA2, NBPF3, OSBPL8, LPIN1, ACAN, NR4A1, AFAP1L2, AARSD1, ING4, TMEM171, FSIP2, EVC2, GCC2, EIF4E, TNPO3, PIF1, CBX2, STUB1, PSMB9, BGN, APOOL, CCDC63, TRAF1, CDH1, NETO1, RANBP1, CIAPIN1, TMEM80, TBC1D28, STAG3, LRFN2, CCDC192, S100PBP, KDM5A, DDX56, PRX, ASPM, SERPINB9, WDFY3, RIPOR2, ALKBH1, DNAI2, KIAA1614, QSER1, GDF9, TUBGCP6, IDS, TCF20, LLGL1, TRIM42, LAYN, CHRM1, APEX1, MAP2K7, CHD6, BMX, SEZ6L2, PRMT5, ECEL1, KCNQ1, SOCS7, ANO3, TIGD2, E2F6, DNAJC21, ARHGAP19, RSF1, MCC, ADAMTS13, NKAP, BRME1, PNN, TTBK2, NYNRIN, MSL2, CTTNBP2, RSL1D1, CMYA5, NLRP9, PHF8, CACNA1I, DIAPH3, ADD1, SPECC1L, EHMT2, SELENON, BPTF, PASD1, MEX3D, IFT88, MEIOSIN, HMGXB3, SLCO3A1, TNXB, SOX21, NSUN7, KIR2DL5A, SOX6, SPATA18, MUC16, CRY1, ZNF318, FDX1, MBD5, TBC1D1, CEP15, CDK13, SCAF1, MYOM2, EIF4B, SPANXC, POMZP3, PIGO, MAPRE1, TICRR, TRDN, TMEM229A, ZFC3H1, IQSEC1, PPL, ZSWIM8, ABCC2, INSR, CA3, RTF1, AGAP6, TBC1D10A, FAM178B, NLRC5, HYDIN, EXT2, SRRM3, MLLT6, S1PR5, ARHGAP9, RAB40B, RLN2, HSF1, USP9Y, DNAAF5, STRADB, ZNF439, BRWD1, TM2D2, PPWD1, MARF1, CDC42EP3, NEB, RIMS1, GRIN2A, EFHD2, KATNB1, KNDC1, CLASRP, RESF1, ATIC, RAB40AL, PCF11, PRCC, MRM3, SYNRG, C1R, TMEM89, C10orf71, PPP1R14D, CDC25B, SRSF4, NDST3, PLIN5, SPOCD1, HSD17B4, RSBN1L, PRR19, IKBIP, FDXR, FHL3, PDHX, NEFH, IFRD2, TRIM13, DACT3, CEP72, NKD2, HJURP, MDFI, NAB1, CHAT, MAP7D1, WDR54, ITGB4, EGFLAM, TRPT1, SOX3, TRPC4AP, GPATCH8, ZMAT5, FHIP1B, PDE8B, FMNL3, LHX6, FRMPD2, AGAP4, FBXO22, MYH15, ANGPTL4, IRAK4, APC2, IQCC, RTKN, PDPN, TOGARAM2, SMAP1, RASSF1, GPR158, ADGRL2, ZRANB2, EVC, SPECC1, KIAA1217, SYNGAP1, RERGL, ALPK3, DAZAP1, COBL, SPANXD, UPF2, PLBD2, C3orf18, FBF1, ACVR1B, MUC19, PRPF40A, SPEN, YTHDF2, TEAD4, LUZP4, RIMS2, MINK1, ADGRG2, POMT2, PAX1, NID1, KIR2DL5B, BRCA1, USP32, TIGD1, CRYBG3, RANBP3, RPS16, RNF157, ASB15, INPP5F, KDM3B, MAP1B, NUSAP1, SMG1, DEDD2, LHX2, CFAP69, FLCN, CNOT6L, ACSL4, EMILIN3, FIRRM, ARHGAP21, RRBP1, NFE2, MCTP2, HEG1, DAP3, BCLAF1, BICRA, CFAP91, BAHD1, MEPCE, BRD7, RAI14, PTGES3L-AARSD1, MKI67, DDX24, UPK3B, GPR153, ATP2B4, PANK2, NDUFAF4, KIF18B, ZRSR2, SLCO4C1, ZDBF2

Column: 41598_2017_5960_MOESM5_ESM.xlsx-Supplementary_Table_5-Unnamed_64
Caption: (PKSP) search to identify novel putative substrates of these kinases. The resulting search produced 1234**5**  Supplementary Table 5
Genes (1601): MYH8, GRAMD1C, IL12RB1, ZNF746, ONECUT3, KIF3A, RIOK2, LZTS2, FBRS, SMC1A, NINL, HDGFL2, ZNF554, RIN3, TGFBR3L, EAF1, PTMS, ZFP36L2, EAPP, SALL2, RNF214, DEK, MEIOSIN, SECISBP2, PCDHGC4, RIPOR1, CFDP1, SOX8, KAT5, CHL1, TP53BP1, BRWD1, EXO1, TCF7L1, KDM2A, DACT2, CUEDC1, NAP1L3, ZCWPW1, HCN4, SLC45A1, ZDHHC8, BMS1, RIPK1, RRAD, BSN, GTF2E1, NBEA, PHKA2, PHF23, DNAAF8, ZNF106, SGF29, FKBP15, CCDC13, BRD3, SKOR2, MEX3A, LMNTD2, DNAJB8, PPP1R15A, ZNG1E, GRIN1, CALCOCO1, CACNA1I, ORC1, NR1D1, PTPRU, EAF2, NUCLEOLIN, JAK1, HDGFL3, TPRN, FOXQ1, KIF1C, RETREG2, AAK1, CACNA1F, CDH20, TRIM37, MRPS28, EPHB6, HDAC6, OPN3, CP, BAZ2B, RNF113B, CCDC198, JUND, GLMP, CDC25B, CEP164, DYRK1A, KTN1, PAM, SOX11, HIVEP3, CCDC186, KANK1, MRPS31, SCN1A, PPIG, ZBBX, ULK1, RPS6KB2, CDH4, SHLD1, KCNA4, GPATCH2, MIER2, RAI1, DGKD, CCDC177, PEX1, PCDHGC5, BZW1, ABL2, UBAP2, RTN3, FAT2, INTS1, RIPPLY1, SIGLEC12, MUC4, ESF1, RCOR3, ANAPC16, CHFR, NUP42, GPRASP1, HEATR6, NOLC1, MLLT3, SALL1, CYP7B1, ARIH1, PPP1R15B, POU4F2, CCSER1, ARID3B, MAST4, NRBP1, TBC1D9B, ZC3H18, NRIP1, TBC1D1, CHD7, ZFP90, TBX2, FAM120AOS, KRT9, CD6, CITED2, ROBO4, MICAL1, NFE2L1, CBARP, CDH2, ATP10B, EDA, CAMSAP1, SOX13, SIGLEC7, SPDYE2B, NETO1, NPM1, TENM4, ZBTB9, ZDHHC5, WDR88, ADCY5, SRL, KDM4B, ASZ1, TRIO, TPP1, MFAP1, OPN1LW, CCDC93, PIEZO2, ARHGEF38, CCDC61, TXNDC11, FRMD4A, TRIM61, TAF6L, R3HDM1, CHD1, POM121, ERBIN, HUWE1, ZUP1, JADE3, RING1, POLA1, VHL, KIAA0930, MTCL2, PCDHGA6, ST14, WNK4, NCAPD2, MAPDA, TRIM45, CNTNAP5, SGIP1, KIAA0232, MIER3, IRX5, FBLN5, USP48, NUP58, PTPRC, STYXL1, KAT6A, TWIST1, PPP2R1A, AKT1S1, GOLGA8B, PLCB2, FAM135A, GLCCI1, NOL8, MLLT10, MAP3K7, LRRC43, GSPT2, KLF6, DIP2A, CASS4, PHF14, BAZ1A, STKLD1, LRP3, TRIM27, ADAMTS18, TMEM150C, NOL10, FBXO42, PPP1R16B, FBRSL1, PPP1R12B, MYH7B, ZNF853, GCFC2, PDCD11, ZNF207, ATXN7, MAX, PANK4, GTF2F1, PRRC2A, MAGEC3, RBPJ, GTF2IRD1, SKIDA1, RAPGEF2, RGS10, KRTAP27-1, PKD1, CLCN3, MEPE, FAM90A23, MAGEB16, PDE4D, REEP5, MYO9A, PCDHGB5, FER1L6, RCOR2, EEF2K, CDSN, EIF1AD, SETD6, SH3PXD2A, ZNG1F, UBE2H, RNF19A, FAM13A, MIA3, RNF19B, LIMA1, TGFBR1, ANKRD11, ZFHX4, EVA1A, EP400, DCAF8, TRPC5, CSF1, RALGPS1, HOXA11, FBXL5, AMZ1, MYH3, SIDT1, PRPF40A, PURA, SRRT, GPR179, TMEM190, POP5, DUSP7, MX1, KANK3, MAGEC2, EVX2, ATRX, MSGN1, SAXO6, PTPRG, MEGF11, DLGAP4, RMDN2, ZGRF1, SYN2, PGBD3, JUNB, ZNF687, FBXL19, SEC23IP, DOCK10, ZNF865, REM2, ACIN1, SERAC1, SDAD1, TRPM2, TONSL, ACAP3, TAB1, ALPK2, BOD1L1, OSBP, GCOM1, SF3B2, SIGLEC8, PRKDC, ABI1, UNC13C, HSPB7, SRF, SMARCA2, SEC22B, ZSCAN10, ANKRD12, TMEM63B, XKR4, KIF21A, ACBD5, ZNF503, CEP131, RTF1, SUGP2, LRRC66, SHCBP1, PTCH1, JCAD, KANSL1, RFWD3, SOX4, LOC101059915, DMP1, DVL1, SEPHS2, KMT2D, ANKS3, DOP1A, NR4A1, TRIM28, PPP1R26, PALMD, SPDYE2, TENT4A, AFF3, FAM90A26, SLC12A3, SOWAHC, FAM90A1, DCX, PITPNM2, TRIM56, FAM124A, RLIM, SETD5, UBE2O, AP3B1, CHD8, BEST4, GDF6, FAM133A, ERCC5, KIFBP, PPP1R3A, AEBP2, TRIB2, CIITA, CRACR2B, FAT4, ZNF512, SRCAP, MCTP1, CLASRP, TRAF3IP2, REST, NACA2, RNF2, NCOR1, DBI, ARPP21, PRPF40B, GIGYF1, PHC1, SMG5, TUT7, DENND4B, GAS7, EIF2AK2, EFCAB14, PRDM16, HIPK3, DNHD1, FGFR3, STAG1, STRIP2, CCDC40, PTPRN2, ESPL1, BRWD3, KCTD12, NAF1, SCN2A, TTC28, EIF5, TIGD6, TJP3, CELSR1, SREBF2, PRICKLE1, SLA2, TRPC3, SERTAD4, EN2, FAM135B, NKX6-1, REM1, CADPS, CKAP4, FAM90A22, UNC13B, DDX27, SLC38A12, ABCC3, SHISA7, IRAK1, HOXD13, SHANK1, ERICH3, RNPC3, ARID1A, POPDC1, RELB, FRY, MAPK8IP3, MYO18A, RBM45, CCPG1, GBX1, CA10, FARP1, GAL3ST4, DCST2, CLSTN1, EHBP1L1, SUPT6H, DLG5, SH3BP5, CIC, PCDH11X, KRT77, N4BP2, NACA, NAV2, BMX, SYTL1, NUP153, FLG2, WASHC2C, NAA38, SFSWAP, IRS1, ITCH, EN1, PRPF3, ATP10A, HNF1A, SGSM1, THRA, PARD3, CARD14, KRT10, MTSS1, PCDHGA5, USP14, CDK13, PRX, SZT2, NCKAP5L, GPATCH11, SUPT16H, AJAP1, TMEM131, HECW2, CCDC88C, ATF7IP, PRKD2, UBE2E1, APPL1, NOC2L, PCDHGB6, CERS4, MCM7, BIVM-ERCC5, ANK2, MAGEA9, DYNC1I2, HDAC5, NKX2-2, ZBED4, FRYL, TMEM51, YEATS2, TNIK, ARHGAP29, KBTBD6, OVOL2, SPDYE5, UNC13A, ZBTB11, C7orf25, CFAP44, DLC1, HECW1, KCNV1, CDHR5, WNK1, BICRA, DMRTA2, RP1, CACNA1A, FHIP1A, MAGEB2, POU6F2, CDC40, CACNA1H, PWWP2A, HAPLN1, PCDHGA10, DISC1, TAP2, TNRC18, NRK, PCDHGB3, GRAMD1A, CNGA1, JDP2, CARD6, FAM53A, DMKN, DLEC1, MUC22, CYLD, SYT4, PDZD7, TANC1, SH2B1, QSER1, AHCYL2, ACVR1B, JARID2, ARHGAP21, KNDC1, DNAJB14, ADCY8, ZGPAT, ZBED6, WDR26, LYST, DCAF5, MAGEC1, RMDN3, FAM193A, HECTD4, OPN1MW3, RNPS1, FAM43A, EHD2, TBX21, CEP170B, METTL18, MICAL2, FOXO3, BORCS6, MYADM, ZSCAN20, CBX5, DNAJC8, CLSTN3, PKHD1L1, MICALL1, KIF26B, PDS5B, TCF3, ZNF362, CPAP, PRPH2, RAD54L2, VGLL2, VPS41, TRPC1, KIF5B, TTBK1, FREM2, MIA2, CACNA1C, DACT3, PCDHGA11, BLTP1, TJAP1, FLVCR1, CUL4B, PYGM, CLCN1, NPM3, RAB11FIP5, MAFG, SP4, PHIP, PCDHGA12, CFAP43, MLLT6, DISP2, EIF4G2, C1orf52, SCHIP1, TMEM39B, SETD2, HMGXB4, TUFT1, NRG2, OC90, SIRT2, TUBGCP3, SKI, TSC1, PPP1R12C, RABL6, COPRS, NR1H2, CADPS2, CPZ, PCDHGB7, CYLC1, BEND6, PRDM2, RBM4B, ITGB1BP2, EML4, SLC4A9, PICK1, LIX1, PER3, MMP13, PCDHGA1, IFFO1, PSME3IP1, HIC1, CWF19L2, TDRD6, PRUNE2, NFRKB, MYCN, ZNF622, CIRSR, GAS2L1, UNCX, TAF1, RFX1, PRKAR2A, BMPR1B, PSD2, PPFIA2, RPS6KB1, DDX51, ZNF568, ITFG2, LRGUK, PDAP1, FAM110B, NFKB2, AUTS2, BCL11B, ATG9A, ATP6V1B1, SSR1, TEAD2, ATXN7L2, TTLL5, UVSSA, KCNQ2, PURB, UBXN1, RFXAP, CSF1R, ANKRD17, BRD2, BRF1, SRRM1, DDX20, TTC14, FADD, KIF17, DMWD, ABCA2, TTC34, IFNAR2, CEP170, NPAS3, SLBP, KDM6B, CBX2, PPP1R36, C19orf18, INTS3, CSPP1, CLASP2, RTN1, ENO4, TNFRSF1B, PARP4, MTCL1, SLC7A6OS, MARF1, GPRIN2, ZNF577, USP15, SUMF1, HERC2, NHSL1, MORF4L1, ZNF469, ANAPC15, TOM1L2, NOL4L, NCOR2, CDC27, C9orf78, MUC16, THOC5, RPS6KC1, CCSAP, PHRF1, NOP2, CCDC120, SACK1B, ADAMTS7, FAM90A8, PNISR, PPP6R2, MLH1, KCNIP3, BHLHE22, CCDC180, GPR153, TMEM151B, NOPCHAP1, EHMT1, MTERF4, OSGEP, MBTD1, JMJD6, WDR81, TP53INP2, LYSMD4, CTR9, CCDC136, KCNC4, UBQLN4, PRICKLE3, NALCN, EPS15L1, RASSF10, HIRIP3, DCAF15, TSC22D1, PDZD2, FCHO2, KANSL1L, GLI1, RAB11FIP3, RILP, VPS50, DHX37, HLX, ALG1L2, SNX10, DCAF8L2, PCARE, SGO1, INO80E, COCH, STOX2, LRP6, BAG3, SLC32A1, CTDP1, GOLGA7B, CLUH, PYGL, EPPK1, ABI2, CSMD2, BZW2, IFT46, CRAMP1, YJEFN3, EFCC1, MBD6, ZBTB4, SOWAHB, APOB, NES, FIP1L1, SH3TC2, EYA2, ADGRL2, MECOM, ERICH2, JMY, NRG3, TIAM2, NKTR, SHQ1, RRP1, TMEM131L, KIAA1614, AHNAK2, TSR3, IFT80, ZNF18, ARHGAP33, ZNF142, NACAD, MCOLN1, EBNA1BP2, MTHFR, ANKZF1, RGCC, ST18, BMPR1A, DRICH1, POU3F2, COL17A1, DACH1, NUFIP2, PPP4R2, INPP5B, ZNF821, EVI2B, ZNF703, TBC1D2B, FGA, NFKBIB, ARID1B, MTMR14, MSRB3, SART1, TMEM183A, SLC9A5, PCDHGA2, TECPR1, ZCCHC10, TNRC6A, CKAP5, ABHD8, FAM90A14, TCF7L2, ODAD2, MUC21, CCDC144A, MEX3C, CHD6, PPP1R9B, GDF15, FAM184A, SRRM2, TDP1, PCDHGC3, DYNC1I1, CERS2, NAV3, SLC27A3, BRDT, RREB1, DCLK2, ZNF281, LPCAT1, SLF1, DNAH14, PLCB3, OPN1MW, NELFCD, ABTB2, EID3, CEP162, MCF2L2, OPN1MW2, IGSF10, TIMM8A, CREM, NKAPD1, SLTM, SRRM4, NDRG4, FAM199X, ZSCAN29, CDCA7L, MIDN, HDAC10, UBLCP1, PNN, MUC19, PTPRZ1, KDM4C, CACNA1G, NASP, YBX3, NDRG3, AP3B2, KRT76, HELB, NIBAN1, KMT2B, FAM9A, PHLPP1, LRRC58, SEL1L, PCDH11Y, SERPINB5, KMT2A, MEP1A, OLFM1, SIL1, RCC1L, MLPH, UTP25, GMNN, APC, CASC3, ANK3, IFT38, TG, ATN1, GREB1, RGL1, SMARCA4, TFR2, PCIF1, EIF3CL, DIP2C, SCX, GPRIN1, SNAPC4, LTBP1, PCDHGA3, DLX2, ACAN, UBXN2B, SMG8, KIFC3, UBR4, PCDHGA9, MAGED2, HOXD9, GTF2E2, SLC45A3, TLCD3A, MTSS2, RIOK1, OLIG1, ANKRD30B, EDC4, ZDHHC18, RSRC1, RNF113A, SMIM18, SLC26A4, GDF11, ZBTB37, AKAP13, CDK11A, ISY1, OTX1, VRK3, CRTAM, PRDM10, ITPKB, SPEN, ASPM, GPHRB, SPEG, SPDYE6, TSSC4, ARID4B, CELSR3, BAG1, CNGB1, AMOT, CMTR1, CENPB, ECSCR, ANKMY2, NEUROG1, GPC6, BAZ1B, BRMS1L, TMEM74, USB1, ZNF217, DOCK9, PAMR1, GCNA, MYT1, CCP110, GPC4, PPRC1, PTGES3L, BRSK1, SEC14L1, MTCL3, CYREN, CITED4, XPO7, MYOCD, INAVA, GAP43, RANBP6, CDHR2, MPDZ, ROBO2, MACF1, ZNF653, DPP9, VAV1, MAP3K15, HOXD4, RAPGEF5, PRG4, PPP1R12A, SYNJ1, EML3, CNTN5, HPS3, GNAS, INCENP, CHD2, AFF2, FAM193B, ZIC5, SLC20A2, ZFHX2, DIP2B, TRIM33, RIOK3, IRX3, ATP6V1B2, BRPF1, CARD11, TAMM41, POU2F2, DGKI, RBM4, SPIRE1, FSIP2, ITGA5, GPATCH1, ATL2, WDFY3, RYR1, STAG2, EEIG1, JRK, CLASP1, FAM90A9, HEY1, RUSC2, GPC1, RPS6KA2, ASPH, NPAS1, CCDC30, AIFM1, SAMD14, RBBP6, PLXDC2, MAP3K21, DRP2, HP1BP3, STK25, FXYD5, DMXL2, SLAIN2, NEMF, DOT1L, PDE4DIP, PPP1R14C, ARL6IP4, TAF1L, DDHD1, MTRES1, C2CD4C, MIER1, OBSCN, TMEM39A, STK11, LTN1, SLAIN1, LETM2, SSH2, PRKCSH, PPP6R3, MYBBP1A, ZNF257, ZNF652, YAP1, PTCD3, ASXL2, STX4, ACACB, CUX1, EVC, CCDC51, KCNK12, GPALPP1, CENPU, HMX3, MEX3B, YY1, PHLDB1, ZNF407, REXO1, KCNJ3, PCDHGA7, KIF6, PAF1, TBC1D10A, USP4, AGRN, SUB1, INPP5J, DIDO1, MAP1A, BACC1, PPP1R11, RNF126, SMG9, LRFN4, CWC15, SPATA31H1, DCAF16, MAP3K4, BOP1, FNBP4, PPEF2, TRMT10A, TSR1, RGS12, TTLL4, CDCA7, INO80, TMC2, KIF1B, EPB41L2, CDADC1, PSIP1, CDK11B, MADD, SCAF1, KDM5A, SNX25, SYT14, ATF6B, TSC2, UNKL, COG5, GSE1, PCDHGB1, SVOP, FNIP1, PSD, ZMYM6, NOL6, RAP1GAP, TSC22D2, POM121C, RNF111, DFFB, ZCCHC17, MSANTD1, SPHK2, TSKS, SMC3, PRDM8, C2CD5, UPF1, YLPM1, HIVEP1, CXXC4, PCDHGB4, SPACA3, LSR, LRP5, KLHL1, UBQLN2, KDM7A, KLHDC4, CBL, SF3A3, MLLT1, TOPORS, DMBT1, RRP1B, AKAP6, TTLL7, ADAMTS8, NCBP3, MYRF, ATAD2, UTP18, MYH15, MBTPS2, CSRNP2, PIAS4, BAHCC1, PPARGC1B, USP24, NCKAP5, EMILIN1, PRAG1, MAGEA4, SLC4A5, HSPG2, NFAT5, KCNMA1, P3H4, YJU2, FMN2, CPLANE1, AFF4, CAAP1, MEIKIN, CNTN6, ANP32E, SMO, APC2, UBXN7, FAM234B, ERP44, CWC22, GSG1L, FOXF2, TACC2, CEP350, ZCCHC8, KIF21B, TGFB1I1, KIF3B, TBC1D10C, BRAF, TCF20, TMEM40, RTBDN, ANKS4B, TRIM44, FNIP2, NPHP1, ATP8B1, NOTCH2, PPP1R7, USP42, RPAP3, CSTPP1, LRIT2, RGS9, SHE, ABCA3, EPB41L3, PRCC, ATP13A2, TSC22D4, C1orf56, TRAK1, INTS5, DACT1, ARL15, P3H1, MAPKBP1, FAM133B, PHF1, MEFV, SP8, PABIR2, MYCBP2, CHIA, ZSWIM8, SIPA1L1, LOC102724200, NDRG2, AMER2, SPIDR, SYNE2, SUN2, BIRC6, MAPK8IP2, ARHGAP22, GJA3, FARP2, WASHC2A, MYO15B, KIAA0513, HINFP, USP25, IBSP, LRFN2, PHF2, FTSJ3, INPPL1, BRD4, C9, CEBPZ, MUC3A, INSM1, GABRE, MAGEA10, HNRNPH2, SLC38A4, KLF15, REV3L, PCDHGA8, SOX12, SLX4, SBNO1, MAGEB17, UBR5, FAM161B, MED13, NOL4, PHACTR2, SFMBT1, EIF3C, RAPGEF6, SNX18, CTCFL, HOXA3, RP9, SYNE1, GATA4, LAMA4, EML1, TTC4, MYZAP, STXBP5, ICAM5, PCDHGB2, PPP1R37, IFRD1, CHEK2, AFF1, MYO18B, SSRP1, MED12, CCDC43, PER2, ERF, CFAP65, USHBP1, CCDC187, RNF17, APOBR, TIGD7, ITGB1BP1, PGR, DSPP, COIL, EVI5L, DDX3Y, SVIL, LMOD2, HRC, DAXX, CAPRIN1, HMGXB3, KBTBD4, SLC39A10, LMTK3, GON4L, RNF10, MPRIP, PLA2G4A, GSDMD, RCOR1, MED1, AHDC1, MAGEA9B, GPR156, ZIC2, MAP3K13, OBI1, PLIN1, CCNP, ASTN2, DNER, ZNRF3, XRN1, GAD2, MAZ, ANKRD26, NKAP, ZNF513, ATXN7L1, TEX14, CAPN11, ARAP3, CCNT2, BCAN, TMEM59L, FAM90A10, CNTLN, ZFC3H1, PCDH15, COL12A1, U2SURP, SP1, CLSTN2, NCAM1, EIF5B, USP6, GAS1, WDFY4, LZTS3, ZDHHC7, MAGEB6B, PRKRIP1, FAM120A, KIF1A, MTREX, KLF18, BTG3, POR, FAM170A, CREBBP, VPS35L, LEO1, CAMTA2, WBP11, TAP1, CMYA5, ARHGAP12, SRGN, SETD1B, SLU7, STK26, RSF1, C5orf34, LOXHD1, RANBP10, WWC1, DDX28, TRAPPC10, ATF1, TEX2, UBTF, PLEKHG5, FAM90A7, TRIP12, GRIN2D, MAGEB18, WDR43, PLEKHG1, SKOR1, NUPR1, TMC1, C2orf68, KRI1, DGKH, RP1L1, KMT5B, ASH1L, PDE3A, RGS6, CFAP97, NUCKS1, CELSR2, MAP3K10, JADE1, TRIM26, CDH12, VCF1, SIPA1L3, PALM3, STARD9, ANKRD13B, MED4, PCNX3, TLN2, RBM28, LTBP3, LMTK2, CILK1, CBX3, E2F4, SOHLH1, ADAMTS12, DCAF8L1, FANCD2, STAC, NUTM1, COL15A1, ABCC6, DCTN1, HTR6, DEPTOR, CTBP2, SH3BGR, SPDYE16, ARK2N, SFMBT2, HEG1, FXR1, LMTK1, COP1, PCDHGA4, WDR70, RBM19, BCL6B, FXR2, SRGAP2, PYGB, E2F6, CABS1, MIGA2, ZC3H3, KRT15, SLF2, FOXC1, DCAF1, PLEKHF1, NET1, RPH3A, PLEKHG4B, SETD1A, RALBP1, CSRNP1, MED17, PAPOLA, AGBL2, RPH3AL, RNF149, FGFR1, ZCCHC7, FRA10AC1, ALMS1, RALGPS2, ELMO3, ING3, WDR87, L1TD1, SIMC1, TCOF1, CSRNP3, FAXC, RBM33, DHX15, MCM3, C19orf33, TSHZ3, EGR1, FOXA1, CHD9, NHS, PPM1E, PHLPP2, DOCK11, NME9, PRR13, DBNDD2, NLRC5, RGS17, ZNF711, CC2D2B, OSER1

Column: 41598_2017_5960_MOESM5_ESM.xlsx-Supplementary_Table_5-Unnamed_67
Caption: (PKSP) search to identify novel putative substrates of these kinases. The resulting search produced 1234**5**  Supplementary Table 5
Genes (208): SH2B2, ZNF592, COL27A1, MBTPS2, LURAP1L, MAP7D1, MYCBP2, PRDM2, DPP9, MAP3K14, AP5M1, NEK10, HLX, POU6F2, HSPB7, LMF1, PIERCE1, BAG3, KCNK4, ARID1B, FAM227B, FAM193A, ZFHX2, HECTD4, ZNF335, LETM1, DCLK2, CUL4B, RANBP10, GEN1, SHANK1, GFM2, GLI1, ZDHHC5, NHSL3, TANC2, LRFN2, TTF2, TTC7B, INO80, APC2, CNTNAP1, EDC4, GDF6, KLHL1, ARHGAP39, SRRM2, LRP6, FCHO2, ATN1, HPS4, PCDH11Y, GRIN1, SPRED3, ZBTB4, ZNF583, CEP63, PHLPP1, NACA, MYO18A, WNT7B, IRAK1, BRPF1, FADD, TENT4A, TDRKH, SLFN14, HTT, CNST, PTGER1, ERF, CTTNBP2NL, SPHK2, ZCCHC10, REDIC1, SP8, NRP1, SH3PXD2A, OCRL, NPAS1, DUSP15, LINGO4, MRPS5, SERPINB7, ZNF74, CNTNAP3B, NEDD9, ELF3, RLIM, OTX1, CCNB3, ZFP36L2, REM2, UNC13D, NCKAP5L, UBR4, GOLGA3, SERTAD4, CHEK2, POSTN, NRG3, RAI1, MUC16, LIX1, DPP6, SHE, LZTS2, TAP2, BRIP1, ZBTB38, GOLGA5, FASTKD5, ZDHHC7, TNRC6C, FOSL1, NKX6-1, HOXD13, TBX1, ZC3H3, NFE2L1, FBRS, SETD1B, LRRIQ1, GLI3, IRX5, MLIP, MAGEC2, ENPP4, SMG1, IMPG2, GAS2L1, CEBPB, KMT2A, ROBO4, MRPL43, INTU, EVA1C, AFF1, RELA, TTN, SYN2, ZNF469, ARL2BP, NRXN3, AJAP1, NCOA3, NR1D2, STAG3, CNTNAP3, ATXN7L1, NTN3, BICRA, PACS1, ZMYND8, ANK2, PPFIA4, PEX26, PUM1, PCIF1, NCKAP5, ZNF281, MUC3A, APC, DDIT4, CELF5, MAP4K4, ING3, RNF126, CASP8AP2, NACAD, GPR25, CYSRT1, APOL3, UBAP1L, AKAP13, RTL9, PDE8B, MARF1, ALG6, CLASRP, NAV2, PHLPP2, PDZD7, PLEKHA4, CKAP4, ZNF827, CDH24, MAGEC1, SLC16A11, RNF135, UNC13B, ABHD12, SOCS1, NGLY1, SGSM2, TTLL11, FAM222A, EZHIP, CACTIN, LRIT3, CHCT1, NXF1, UBAP2, CDH2, SH3KBP1, SUZ12, FOXF2, EPHB6

Column: 41598_2017_5960_MOESM5_ESM.xlsx-Supplementary_Table_5-Unnamed_69
Caption: (PKSP) search to identify novel putative substrates of these kinases. The resulting search produced 1234**5**  Supplementary Table 5
Genes (675): RGS10, SUB1, CFAP97, DENND2B, PRCC, LTN1, SHLD1, PPP1R26, RANBP3, ANK3, BAHCC1, PRKDC, USP42, C7orf25, CLSTN3, AKAP4, CDC40, KLHL1, JADE3, HRC, ARHGEF28, C9orf78, FARP2, SVIL, IL17RD, HEG1, ATF6B, AFF3, C1orf56, CACNA1F, MEX3B, ZBTB4, PCDH15, TBC1D2B, GPBP1, SPEN, KANSL1L, ACBD5, BHLHE22, SGIP1, RALBP1, TMEM190, ARX, PHLPP2, TACC2, ZNF653, ARHGAP23, DLGAP4, TMEM131, SETD1B, PNN, BAZ2B, PWWP2B, TONSL, RP9, MAGEC3, ITPKB, TTC14, INPPL1, SNRK, TTLL8, SOWAHB, CDK11A, DNTTIP2, CCDC30, HIRIP3, DKKL1, NIPBL, SCHIP1, KDM3B, CTDP1, CIRSR, CHD7, ORC1, CBX2, LZTS2, CCNT2, DZIP1, TRIM45, SACS, PGBD3, RANGAP1, RILP, ANKHD1, SYNPO, UTP25, ATAD2, ING3, CILK1, DCAF16, SCRIB, DNAAF8, LRP6, ZNF385C, FBRS, SOX11, EIF2AK2, ESF1, AFF1, OC90, CCDC198, KRI1, LOXHD1, KAT6A, PURB, PDE4DIP, GPATCH11, UBR4, ARHGAP33, DEPTOR, KDM5A, FIP1L1, RAD9A, CFAP65, PPP6R3, TNRC18, FOXC1, BTG3, POU6F2, PGR, KANK1, SPEG, CFAP44, PANK4, CNGA1, ITGB1BP2, ERICH2, MBTPS2, ARID3B, SIRT2, RSRC1, EXO1, PPP1R11, GLCCI1, PHTF1, PHF14, PPP6R2, RNF113A, TJP3, C19orf33, LRP5, ANKRD11, XPC, STYXL1, HIVEP2, CASS4, PRDM10, NRBP1, TSC1, ATXN7L1, MROH2B, ARL6IP4, SH3PXD2A, CNTN6, ZNF865, TNRC6A, BIVM-ERCC5, SLX4, BEND6, NPM3, DACT2, RNF113B, CDC25B, RNF111, MLLT1, RBPJ, SLC22A15, SLC38A4, EIF1AD, DISC1, ADAMTS1, CC2D1A, NEMP1, NRG3, BRD3, PDAP1, CHD1, MAP3K13, STK25, PRMT6, LMOD2, ERBIN, KIF3A, MCM3, ACBD6, DDX20, NOL10, SUN2, KMT2A, SARNP, AP3B1, ARID4A, SCAF1, GTF2IRD1, LMTK1, RIOK3, TIGD7, PRPF40B, PRAG1, SLU7, GPRASP1, RAD51B, DSPP, SETDB1, KCTD12, SLC9A5, RTF1, NACAD, PTPRZ1, NME9, MACF1, PNISR, LEO1, SETD1A, KDM7A, TMEM131L, BRD4, ULK1, MICAL2, NUCLEOLIN, CARD10, NFU1, MBTD1, PSME3IP1, IBSP, KMT5B, SP1, UBE3C, NAV3, TEX2, EP400, APC, PPARGC1B, NPHP1, XRN1, PARD3, HUWE1, HNF1A, MIA3, HIVEP3, EAF1, SNX21, WASHC2A, BRPF1, GREB1, ASPM, MTHFR, ZC3H3, SIPA1L1, SYN2, ZNF821, HOXD13, AHDC1, TRPM2, KIAA0232, NAF1, TSHZ3, MEPE, GTF2F1, CCPG1, NASP, GON4L, HLX, CBX5, SLF2, FLG2, AJAP1, FAM199X, PELO, ZNF687, SMG8, PRPF40A, DMP1, GPATCH1, MAMSTR, FKBP15, SRRM1, SFMBT2, SRRT, TRIM44, KLF6, CLASRP, SRCAP, MAX, FGFR1, DCAF5, PLCB1, PRKAR2A, C3orf70, DNHD1, DBNDD2, RBM19, UTP18, NRDC, KCNMA1, PDCD11, APC2, DNAJB2, DACT3, OTX1, CCDC88B, RIPPLY1, PTCH1, MYBBP1A, PLA2G4A, PRB4, IWS1, CACNA1G, DNAJC2, KIF21A, FAM13A, ZBTB10, C19orf44, PRR13, ARID4B, INO80, EBNA1BP2, GOLGA7B, RNPC3, TAF1L, BSN, EDC4, PJA1, NPAS3, TGIF1, PARD6B, VRK3, SHE, CFDP1, UBTF, KIF3B, AFF2, FMN2, NKAP, NOC2L, PRICKLE3, NCBP3, USP20, CARD11, DEK, CEP170, NCKAP5L, ZBBX, PCIF1, TAF7, SLC4A1AP, MYO18B, ZFC3H1, BAZ1B, RPL22L1, TMEM40, OBSCN, CCDC82, CENPB, SP4, NAP1L3, WDR43, BRDT, MLLT3, ODAD2, RNF149, TMC1, HOXD4, PHLDB1, NKAPD1, CXXC4, GPR179, PLEKHG4, ZNF462, KAT7, NR4A1, GPALPP1, BOP1, MFAP1, SREBF2, RCOR1, FCHO2, REM1, ARHGAP22, TRAPPC10, EHMT1, ACIN1, ZBTB45, SIMC1, ASZ1, NRK, ZDHHC7, EAF2, RASSF9, RAI1, VCF1, CCDC144A, CHD2, HSF2, SETD2, MRTO4, HCN4, HECTD4, EPHB6, IRS1, ZNF568, C1orf52, EIF5B, TRMT10A, BRF1, CWF19L2, FTSJ3, USHBP1, NOL8, MLXIPL, PLIN1, PPP1R15A, ATRX, PAM, FRY, NRG2, MKRN1, HDGFL2, USB1, NFKB2, LRGUK, DISP2, ABRAXAS2, ZNRF3, DAXX, BZW2, DACH1, E2F4, ANAPC4, VPS41, SLC7A6OS, FBXL19, EVA1A, KIDINS220, DOCK6, CLMP, ATN1, BRD2, NCAPD2, NOTCH2, GOLPH3, ANAPC15, MAGEC1, SMARCAL1, BICRA, HP1BP3, TIGD6, BCL6B, ZCCHC10, PCARE, UBE2O, C19orf18, SUGP2, DCAF8, PIEZO2, EIF3C, MYO18A, SF3B2, SOX13, ERCC6, PPP1R37, CHD8, ZNF777, SART1, ZHX1, ATXN7L2, CHD9, UBR5, IGF1R, C12orf43, RCOR2, CPAP, PRKRIP1, RIOK1, REV3L, KRT76, MUC19, SRL, DDX10, CCSAP, TCF20, SMG9, POU2F2, VAMP4, CYREN, TBC1D1, TMEM270, MED4, CFAP47, PITPNM2, KANK3, HERC2, NOP14, EAPP, CDK11B, SERTAD4, IFT46, RANBP10, SNX1, DNER, BRWD3, NOL4L, POU4F2, SZT2, CDSN, SHQ1, PRDM2, PLEKHH2, EPB41L2, CCDC97, LMNTD2, EIF3CL, EN1, SLC4A9, AP3B2, NR1D1, BMX, CEP350, JMJD6, GTF2E1, PML, IRS4, GPR156, WASHC2C, PHLPP1, TAF1, CASC3, ZBTB17, INPP5J, STX4, TENT4A, PPP1R12B, CWC22, PAF1, SF3A3, FAM193B, RNF146, CCDC177, SMG5, TTBK1, ABCC8, AEBP2, HDGFL3, WNK4, CRTC2, SALL2, PRG4, CSF1R, NPAS1, CLSTN2, NPM1, SMARCA4, TRIP12, EME1, BIN2, NOP2, TULP4, NFE2L1, DLX2, PPRC1, LTBP3, L1TD1, TTLL7, RFWD3, RNF126, ZNF550, DHX57, CACNA1A, NKX6-1, CTR9, SDAD1, LRIG3, PHRF1, CSF1, RIPOR1, TNIK, TCOF1, LYSMD4, MAP3K7, SRGAP2, PPP4R2, WBP11, SFSWAP, TMPPE, PKHD1L1, YTHDC1, SALL1, MIGA2, REXO1, PCLO, CLSTN1, NOLC1, PALLD, CAMTA2, ZCCHC17, PNMA8B, CNGB1, EFCAB14, GSE1, MAGEA10, PTCD3, CEBPZ, FAM9A, MLLT6, NBEA, DGKI, RLIM, PLEKHG4B, AFF4, EVI5L, MAZ, GCNA, SRRM2, CABIN1, LMTK2, PPIG, MAP3K4, ITGA5, KANK4, PRPH2, FAM133A, PTPRC, CUL4B, PRICKLE1, BLOC1S3, ANKRD17, ASXL2, STK26, PTPRN2, FKBP4, NKTR, SKIDA1, STRN4, FOCAD, KCMF1, SNAPC4, ATXN7, RING1, RNPS1, TIAM2, SOX4, SKOR2, PEX1, GNAS, FBXO42, RTTN, TUT7, HSPB7, ERCC5, SEC23IP, MEX3A, FAM133B, MAST4, BMS1, MTRES1, HIRA, STK24, PIAS4, UBQLN2, ERF, ACAP3, PRDM4, GTF2E2, MYCBP2, LOC102724200, TSPYL2, MPRIP, MARK3, BRMS1L, KMT2B, PSD2, JCAD, BRWD1, GPBP1L1, MEIOSIN

Column: 41598_2017_5960_MOESM5_ESM.xlsx-Supplementary_Table_5-Unnamed_70
Caption: (PKSP) search to identify novel putative substrates of these kinases. The resulting search produced 1234**5**  Supplementary Table 5
Genes (115): MKI67, KCNH3, SPA17, ABL2, FAM234A, TEX47, NOLC1, RUMY1, NEMP1, ZNF358, LOXHD1, BAZ1A, TMC1, INKA1, CHD9, CC2D1A, RBBP6, TPRN, NAP1L1, DHX37, ARID4A, CFAP65, HDAC6, PON3, HIF3A, RHOT2, WDR87, SFMBT2, PCDH15, PDE3B, ZSCAN29, IPO7, ISY1, BSN, RTN3, OXR1, FRG2C, TANGO6, IWS1, PCDHGC4, MEFV, MYPN, CDK11B, AATF, TCHHL1, EPPK1, PIAS3, GLI3, RFX1, RUMY2, CTDP1, ASAP3, TOR1AIP1, ANP32E, HSP90B1, UTS2R, UBE2Q2, POLR3GL, SART3, ATXN7L2, TFIP11, MOGS, SCRIB, ANKRD31, ABCC8, OC90, RILP, NPM3, PAM, NEFH, NAP1L2, RNF20, NDOR1, MMADHC, CGN, NFRKB, CD300LF, RUMY4, RASGRF1, LMTK1, PIEZO2, NCAPH2, AGGF1, HUWE1, AKAP6, TELO2, KIF6, VPS13A, ALMS1, INVS, TCOF1, CDK11A, CCDC141, ANK1, NIPBL, RUMY3, SHROOM2, NPHP1, C19orf18, SRPK1, CDC37, PIAS2, CCDC27, KIAA1210, PCLO, ECM2, LMOD2, PDZD2, ATAD2B, CCDC97, NOP2, MFF, PIKFYVE, UTRN, SRPK2
